Paper: PMC7687373
Gene lists read by software from the paper's tables and supplementary files (Rummagene). Names were converted to human gene symbols, whatever the organism studied; row order is not kept.

Column: TMDN_4_1637286.nxml--Gene_region
Caption: as the control region, nucleotide identity was conserved between 63 and 90% within Piranga (**Table 1**)  Genetic elements used for gene tree analyses, and associated statistics12s16sATP6ATP8CRCO1CO2CO3CytBND1ND2ND3ND4ND4LND5ND6
Genes (10): C2, MT-ATP6, MT-ATP8, MT-ND1, MT-ND2, MT-ND3, MT-ND4, MT-ND4L, MT-ND5, MT-ND6
